Source: Rummagene, which extracts columns of genes from supplementary tables. Genes are given as human symbols even where the study used another organism, and not in the table's order.

Genes (27): ADA, ADK, ADORA1, ADORA2A, ADORA2B, ADORA3, ADSL, ADSS1, ADSS2, AHCY, AK1, AK2, AMPD2, AMPD3, ATIC, DCK, ENTPD1, GART, GMPS, IMPDH1, NT5C, NT5C2, NT5E, PRPSAP1, PRPSAP2, RRM1, RRM2
Column: 41598_2025_16183_MOESM1_ESM.pdf-13-Gene

Genes (24): APRT, CAD, CDA, CMPK1, CMPK2, CTPS1, CTPS2, DCTD, DHFR, DHODH, GDA, HPRT1, IMPDH2, PAICS, PFAS, PNP, PPAT, SLC28A1, SLC28A2, SLC28A3, TK1, TK2, TYMS, UMPS
Column: 41598_2025_16183_MOESM1_ESM.pdf-14-Gene

Genes (13): ADA, ADORA2B, ADORA3, AHCY, AMPD2, APRT, CAD, CMPK1, CMPK2, HPRT1, NT5E, PNP, PPAT
Column: 41598_2025_16183_MOESM1_ESM.pdf-30-Unnamed_0

Genes (6): CTPS1, CTPS2, DHODH, PRPSAP1, RRM2, UMPS
Column: 41598_2025_16183_MOESM1_ESM.pdf-31-Gene_Protein

Paper: PMC12361576
